Source: Rummagene, which extracts columns of genes from supplementary tables. Genes are given as human symbols even where the study used another organism, and not in the table's order.

Genes (11): SULT2A1, ABCC2, NR0B2, CYP7A1, ABCB4, PPARA, ACOX1, NR5A2, APOC2, CYP8B1, NR1H4
Column: fphar-07-00345.nxml--Gene
Caption: Tables **1**  Sequences of the human primers used in real time polymerase chain reaction (PCR)NR1H4NR0B2LRH1SULT2A1ABCC2ABCB4APOC2CYP7A1CYP8B1PPARαACOX1CPT1αACCβ-ACTIN

Paper: PMC5039206
